Paper: PMC11474344
Source: Rummagene, which extracts columns of genes from supplementary tables. Genes are given as human symbols even where the study used another organism, and not in the table's order.

Column: JHA2-5-1014-s001.docx-3-Gene
Genes (28): ZFP36L1, NOTCH1, MYC, STAT6, TNFAIP3, TET2, SMARCA4, SPIB, OSBPL10, CREBBP, KRAS, ARID1A, DTX1, PTPRD, TP53, CCND3, PAX5, H1-4, B2M, SGK1, PIK3CD, NFKBIE, ARID1B, POU2AF1, KMT2D, BTG1, STAT3, ID3
